Source: Rummagene, which extracts columns of genes from supplementary tables. Genes are given as human symbols even where the study used another organism, and not in the table's order.

Genes (52): ABI3BP APBB1IP ATP10A CASD1 CCDC3 CCDC57 CCDC7 CELA1 CERS3 CUL3 CYP4F22 EPS8L1 ERICH1 FARS2 FAT1 FBXO8 FCGBP FHOD3 GALNS GOLGA6L6 GSTT1 GSTT4 GZF1 HLA-DPA1 HLA-DPB1 HLA-DQA1 HLA-DQB1 HLA-DRB1 HSF5 IRS2 KLHL17 LOC391322 LYZL2 METAP1D MMP27 NDUFB1 NINJ2 NMNAT2 NRIP1 NTM OR10K1 OTUB2 PARVA PLEKHA2 PSCA SAMSN1 SLC9A2 SPMIP2 TGFBR3 UNC13C VSX2 ZBTB7C
Column: 41598_2020_68741_MOESM1_ESM.xlsx-Supplemental_Data_1-UCSC_RefGene_Name
Caption: identified in the BA group compared to the CT group (Fig. 2b,d,e; Suppl. Data **S1**)  Supplementary Information 1

Genes (724): A2M AAR2 ABCA13 ABHD16A ABI1 ABI3 ACADM ACBD3 ACIN1 ACLY ACTA2 ACTL6A ACTN1 ACVR1 ACVRL1 ADAMTSL4 AGO2 AGTRAP AK2 AKAP11 AKAP8 ALDH18A1 ALDH1B1 ALDH2 ALKBH4 ALYREF AMOT ANK1 ANKRD39 ANXA11 APBB1 APBB1IP APC APP ARIH1 ARMCX5-GPRASP2 ARNT2 ATAD3B ATF2 ATN1 ATP1A2 ATP6V1A ATXN2 ATXN2L BAG4 BCL6 BCL7A BIRC3 BMI1 BRWD1 BTBD10 BTBD9 C1orf94 CACNA1A CAD CALCOCO2 CALM1 CALM2 CALM3 CAMK1D CAMK2A CAPZA1 CASD1 CASP8 CAV1 CBL CCDC110 CCDC39 CCDC57 CCNE1 CD44 CD81 CD9 CDC37 CDC42 CDK2 CDK4 CDK5R1 CDK5R2 CEBPA CIITA CKAP4 CKB CKMT1A CKMT1B CLINT1 CLTCL1 CLU CMTM5 COASY COL17A1 COMMD3-BMI1 COMMD8 COPB2 COPS8 COPS9 COXFA4 CPNE7 CPSF1 CSDE1 CSNK2B CSRP1 CTNND1 CTNND2 CTTN CUL3 CUL4A CYFIP2 DAB2 DAPK1 DAXX DAZAP1 DCUN1D3 DDN DDX17 DDX18 DDX21 DDX3X DDX4 DDX46 DDX5 DGCR8 DHX15 DHX38 DHX8 DICER1 DIS3 DLC1 DLG4 DLG5 DLGAP3 DNAJA1 DNAJA2 DNAJC13 DNAJC7 DNMBP DPPA4 DSP DTX2 DYNC1I1 DYNLRB1 DYNLT1 EBNA1BP2 EEF1A1 EEF1A2 EEF2 EEF2K EFNB1 EFTUD2 EGFR EIF3B EIF3F EIF3G EIF4A1 EIF4A3 EIF4B EIF4E EIF4ENIF1 EIF4G1 EIF5A2 EIF6 ELAVL1 ELAVL2 ELOC EMD ENC1 ENG ENO1 ENO2 EP300 ERBIN ESR1 EVL EXOSC5 EZH2 FADD FAM161A FAM168A FAM50B FAM90A1 FANCI FARS2 FBL FBXL17 FBXO34 FBXW5 FHL2 FKBP5 FKBP8 FLNA FLNC FMOD FMR1 FNTA FOLR1 FTSJ3 FUBP1 FUCA1 FXN FXR1 FXR2 G3BP1 G3BP2 GABARAPL1 GABARAPL2 GALK1 GART GAS7 GCAT GIPC1 GLIS3 GLMN GLUD1 GLYCTK GMPPA GNL3 GOLGA2 GPRASP2 GPT2 GRB10 GRB2 GRWD1 GSTP1 H1-2 H2AZ2 HACD3 HCFC1 HDC HLA-DMA HLA-DMB HLA-DRA HLA-DRB1 HMMR HNRNPA0 HNRNPA3 HNRNPAB HNRNPD HNRNPF HNRNPH1 HNRNPL HNRNPM HNRNPUL1 HOOK2 HOOK3 HPCAL1 HPCAL4 HPRT1 HSD17B10 HSP90AA1 HSP90AB1 HSPA1L HSPA4 HSPA5 HSPA8 HSPB1 HSPH1 HTATSF1 IARS1 ICAM1 IFT54 IGF2BP2 IGSF8 IKBKB ILF2 ILF3 ILK IMPDH2 IRAK1 IRS1 IRS2 ISG15 ITCH ITGA5 ITGB1 KAT2B KATNA1 KBTBD6 KBTBD7 KBTBD8 KCTD10 KCTD11 KCTD12 KCTD13 KCTD17 KCTD21 KCTD6 KCTD7 KCTD9 KLHL13 KLHL17 KLHL2 KLHL22 KLHL23 KLHL25 KLHL26 KLHL3 KLHL36 KLHL4 KLHL7 KNDC1 KRR1 KRT13 KRT31 KRT4 KRT40 LANCL1 LARP4B LDHA LDHB LDHD LGALS3BP LLGL1 LNX1 LPL LRFN2 LRR1 LRRC42 LRRC7 LRRC8B LRRK1 LRRK2 LZTR1 MAD2L1 MAGEA11 MAP1B MAP2 MAP3K1 MAP3K20 MAP3K7 MAPK14 MAPKAPK2 MAPT MARK4 MATR3 MBP MCM3 MCM7 MCMBP MDC1 MDM2 MID1 MKRN3 MOV10 MRPL1 MRPL50 MS4A1 MSI2 MTA2 MTHFD1 MTHFD2 MTMR9 MTREX MYBBP1A MYOC MYOT MYOZ1 NACA NACC1 NAPRT NCALD NCBP3 NCKAP1 NCOA3 NCS1 NDN NDUFA5 NDUFB1 NDUFS3 NFATC1 NFE2L2 NFKB1 NKRF NLRP1 NMRAL1 NONO NOTCH1 NPM1 NRP1 NSF NSUN2 NT5DC2 NUDCD3 NUDT16L1 NUDT21 NUMA1 NUMBL NUP107 NUP153 NUP155 NUP160 NUP205 NUP214 NUP88 NXF1 NYAP1 OAS1 OBI1 OCLN OLIG2 OPA1 OTUB2 OXSR1 P3H1 P4HB PABPC1 PABPC4 PACSIN1 PACSIN2 PACSIN3 PAK1 PALLD PCBP2 PCDHA6 PCID2 PCMT1 PCSK6 PDCD11 PDCD6IP PDHX PDIA2 PDIA6 PDK1 PDLIM1 PDPK1 PDXK PDZD2 PEG10 PER1 PFKM PFN1 PGRMC1 PHAX PHGDH PHIP PHOSPHO2-KLHL23 PIK3R1 PJA2 PKM PKN1 PLEC PLEK PLEKHF2 PLG PLOD1 PLOD3 PLSCR1 POGLUT2 POLD1 POLR2B PON2 PPP1R15A PPP1R16B PPP1R18 PPP2R2A PPP2R2B PPP4C PRDX4 PRKAR1B PRKCZ PRPF4 PRPF40A PRPF8 PRPH PSEN1 PTBP1 PTPN11 PTPN7 PTPRT PUM3 PYCR1 PYCR3 QDPR RABGEF1 RACK1 RANBP9 RARS1 RBM3 RBM39 RBM4B RBMS2 RBMX RBPMS RCBTB1 RCN2 RHNO1 RHOA RHOBTB1 RHOBTB2 RHOBTB3 RHOXF2 RICTOR ROBO3 RPA2 RPA3 RPL10 RPL10A RPL11 RPL12 RPL13 RPL13A RPL14 RPL18 RPL19 RPL23 RPL26L1 RPL27 RPL3 RPL30 RPL35 RPL35A RPL36 RPL5 RPL7 RPL7A RPL8 RPL9 RPLP0 RPLP1 RPLP2 RPN1 RPN2 RPP25L RPS11 RPS12 RPS13 RPS14 RPS15 RPS15A RPS16 RPS18 RPS19 RPS2 RPS24 RPS27 RPS28 RPS3 RPS4X RPS5 RPS6 RPS6KB1 RPS7 RPS8 RPS9 RRBP1 RRP12 RSL1D1 RTRAF SAMHD1 SART1 SDF2L1 SDF4 SEC16A SEC22A SEC24A SEC24B SEC24C SEC31A SEMA6A SERBP1 SF1 SF3A1 SF3A2 SF3B1 SF3B3 SF3B4 SFN SH3RF1 SHKBP1 SHMT2 SIRPA SKI SKIL SLC1A3 SLC1A5 SLC25A22 SLC25A23 SLC25A3 SMAD2 SMAD3 SMAD4 SMAD6 SMAD7 SMARCC1 SMARCD2 SMARCE1 SMC1A SMURF1 SMURF2 SND1 SNRNP200 SNRNP70 SNRPB SNW1 SNX6 SNX9 SOCS3 SORBS1 SORBS2 SOX2 SPAG8 SPG21 SPTBN1 SQSTM1 SRPK2 SRPX SRRM1 SRRM2 SRRT SRSF1 SRSF11 SRSF4 SRSF5 SSR4 SSX2IP STAU1 STRAP STRBP STX11 STX12 SUCLG2 SUFU SVIL SYNCRIP TAB2 TARS1 TASOR2 TBL2 TCERG1 TECR TERF1 TERT TGFB1 TGFB3 TGFBR1 TGFBR2 TGFBR3 TIAL1 TJP1 TMEM100 TMTC2 TNFRSF10A TNFRSF10B TNFSF10 TOLLIP TP53BP2 TPM1 TPM3 TRAF3 TRAF4 TRAF6 TRIM2 TRIM21 TRIM28 TRIM39 TRIM39-RPP21 TRIM5 TRIM54 TRIM8 TRIP13 TRIP6 TSLIG3B TTC7B TTN TTR TUBA1A TUBA1C TUBB TUBB2A TUBB2B TUBB3 TUBB4A TUBB4B TUBB6 TXNDC5 UBA1 UBAP2 UBAP2L UBE2D1 UBE2D3 UBE2D4 UBE2N UPF1 USP15 USP2 USP25 USP4 USP7 UST UTP15 VARS1 VCP VIM VSNL1 WASF1 WASF2 WDR1 WDR6 WDR76 WDR81 WDR90 WNT7B WWOX XRCC4 XRCC5 XRN2 YBX1 YBX3 YTHDC2 YWHAB YWHAE YWHAG YWHAH YWHAZ ZBTB33 ZC3H12A ZDHHC17 ZFC3H1 ZFP36L2 ZFR ZMAT2 ZMAT4 ZRANB2 ZSWIM8 ZYX
Column: 41598_2020_68741_MOESM4_ESM.xlsx-Supplemental_Data_4-Label
Caption: node, along with several other nodes, such as ACTN1, DTX2, and TGFBR1 (Suppl. Data **S4**)  Supplementary Information 4

Genes (36): ABAT ACTN1 ANKRD27 CASD1 CFAP251 CTNND2 CUL3 CYFIP2 DTX2 EFCAB13 FARS2 FBXO8 FCGBP GALNS GLIS3 GNAL GSTT1 HLA-DPA1 HLA-DQA1 HLA-DQB1 HLA-DRB1 IRS2 NINJ2 OTUB2 PCSK6 PLEKHA2 RGS9BP RPS6KB1 SCARB1 SEMA6A SLC25A21 TGFBR1 TGFBR3 VOPP1 VSX2 ZBTB7C
Column: 41598_2020_68741_MOESM6_ESM.xlsx-Supplemental_Data_6-Gene
Caption: of 64 genes were identified for associations with diseases, including psychiatric disorders (Suppl. Data **S6**)  Supplementary Information 6

Genes (46): ABAT ACTN1 APBB1IP CASD1 CCDC57 CCDC7 CFAP251 CNMD CTNND2 CUL3 CYFIP2 EFCAB13 EPS8L1 FARS2 FBXO8 FCGBP FHOD3 GALNS GLIS3 GNAL GSTT1 GSTT4 HLA-DPA1 HLA-DQA1 HLA-DQB1 HLA-DRB1 IRS2 LOC391322 LYZL2 MMP27 NDUFB1 NINJ2 NRDE2 OR10K1 OTUB2 PCSK6 PLEKHA2 RPS6KB1 SCARB1 SLC25A21 TGFBR1 TGFBR3 TMEM131L VOPP1 VSX2 ZBTB7C
Column: 41598_2020_68741_MOESM2_ESM.xlsx-Supplemental_Data_2-UCSC_RefGene_Name
Caption: IMAGE-CpG35. With this analysis, 64 CpGs with hyper- and hypomethylation were identified (Suppl. Data **S2**)  Supplementary Information 2

Paper: PMC7366626
